Paper: PMC12767655
Source: Rummagene, which extracts columns of genes from supplementary tables. Genes are given as human symbols even where the study used another organism, and not in the table's order.

Column: media-1.docx-6-Empty_9
Genes (5): DNMT1, PRMT1, SIRT1, SMYD3, USP7
